Paper: PMC10298266
Source: Rummagene, which extracts columns of genes from supplementary tables. Genes are given as human symbols even where the study used another organism, and not in the table's order.

Column: gels-09-00491.pdf-0-Formulation
Genes (10): ATP5PF, F10, F11, F12, F2, F3, F5, F7, F8, F9
